Paper: PMC12714578 (part 4 of 4)
Gene lists read by software from the paper's tables and supplementary files (Rummagene). Names were converted to human gene symbols, whatever the organism studied; row order is not kept.

Column: 41586_2025_9579_MOESM4_ESM.xlsx-Suppl_Tab_S20-Gene_name
Genes (70): ANKRD11, ARHGAP35, ARID1A, ARID1B, BCAS3, BCL9, BMPR2, BRAF, CBL, CCAR2, CDK13, CERT1, CSNK2A1, CSNK2B, CTBP1, CTNNB1, CUL3, DHX9, DYRK1B, EP300, FAM222B, FAT1, FGFR2, FGFR3, FOXG1, G3BP1, GNB1, GRIN2B, HRAS, KDM5B, KMT2E, KRAS, LZTR1, MAP2K1, MAP2K2, MIB1, MTOR, NARS1, NF1, NSD1, PACS1, PACS2, PIWIL1, PPM1D, PPP1CB, PPP2R5D, PRRC2A, PSMC5, PTEN, PTPN11, PURA, RAF1, RASA2, RBM12, RET, RIT1, ROBO1, SALL3, SCAF4, SEMG1, SHOC2, SKI, SMAD4, SMAD6, SOS1, SPRY2, TCF12, TCF7L2, TNPO3, TRERF1

Column: 41586_2025_9579_MOESM4_ESM.xlsx-Suppl_Tab_S20-ENSID
Genes (71): ANKRD11, ARHGAP35, ARID1A, ARID1B, BCAS3, BCL9, BMPR2, BRAF, CBL, CCAR2, CDK13, CERT1, CSNK2A1, CSNK2B, CTBP1, CTNNB1, CUL3, DHX9, DYRK1B, EP300, FAM222B, FAT1, FGFR2, FGFR3, FOXG1, G3BP1, GNB1, GRIN2B, HRAS, KDM5B, KMT2E, KRAS, LZTR1, MAP2K1, MAP2K2, MIB1, MTOR, NARS1, NF1, NSD1, PACS1, PACS2, PIWIL1, PPM1D, PPP1CB, PPP2R5D, PRRC2A, PSMC5, PTEN, PTPN11, PURA, RAF1, RASA2, RBM12, RET, RIT1, ROBO1, SALL3, SCAF4, SEMG1, SHOC2, SKI, SMAD4, SMAD6, SOS1, SPRY2, TCF12, TCF7L2, TNPO3, TRERF1, ZMYM2
